Paper: PMC6419788
Gene lists read by software from the paper's tables and supplementary files (Rummagene). Names were converted to human gene symbols, whatever the organism studied; row order is not kept.

Column: 13321_2019_Article_339.nxml--Target
Caption: of phenotypic screening assays. CSgator listed target protein families prioritized by enrichment score (Table **4**)  Target enrichment tree results from lymphangiogenesis hitsANO1Cyp3a2 (Tax ID: 10116)SLC47A1COL1A2ATP2A2CYP2E1GLRA1CYP1B1
Genes (7): ANO1, ATP2A2, COL1A2, CYP1B1, CYP2E1, GLRA1, SLC47A1
